Paper: PMC7439834 (part 1 of 2)
Gene lists read by software from the paper's tables and supplementary files (Rummagene). Names were converted to human gene symbols, whatever the organism studied; row order is not kept.

Column: main.nxml--BLANCO_SARS-COV-2_NHBE
Caption: genes with the highest rank metric scores in each enrichment dataset are listed in **Table 2**  GSEA Enrichment of SARS-CoV-2/COVID-19 samples. The table lists the top 20 genes with highest rank metric scores in each enrichment dataset. The complete list of enriched genes in each transcriptome is listed in Supplemental Table 1PROBECCL7CXCL6CCL4PTGS2RSAD2CXCL11CCL3CXCL1AIF1IFITM1CFHBIRC3ASS1CD180ARHGAP29PMAIP1GALNT3IGSF6SEMA3AEGR1
Genes (20): AMPD3, ANXA1, ASS1, BIRC3, CTSC, CTSS, CXCL1, CXCL10, CXCL16, CXCL6, EDN1, ICAM1, IER3, IFITM1, IL1RN, PGF, PTGS2, SDC4, SLAMF9, SQOR

Column: main.nxml--YONG-XIONG_SARS-COV-2_PBMC
Genes (20): ADGRE1, CCL3, CCL4, CCL7, CD53, CD68, CTSS, CXCL10, CXCL11, CXCL6, CYBB, EVI2B, FCER1G, FYB1, IL1RN, LCP1, RGS18, RSAD2, TLR7, TYROBP

Column: main.nxml--Unnamed_4
Genes (20): AIF1, ARHGAP29, C3AR1, CD180, CSF1R, CTSS, CTSZ, CXCL10, CYBB, GPR34, HMOX1, IL18, LILRB4, MRC1, MSR1, RGS16, RSAD2, SDC4, SERPINE1, SLC11A1

Column: main.nxml--Unnamed_6
Genes (20): AIF1, ARHGAP29, ASS1, BIRC3, CCL3, CCL4, CCL7, CD180, CFH, CXCL1, CXCL11, CXCL6, EGR1, GALNT3, IFITM1, IGSF6, PMAIP1, PTGS2, RSAD2, SEMA3A

Column: mmc2.xlsx-BLANCO-MELO_SARS-COV-2_NHBE-Unnamed_1
Genes (1177): AATF, ABCC3, ABCF1, ABCF2, ABCG1, ABL1, ABR, ABTB2, ACAD8, ACAT2, ACLY, ACTB, ACTRT3, ADAM19, ADAM28, ADAM8, ADAMTS6, ADAMTS9, ADAMTSL4, ADAP1, ADAP2, ADAR, ADPGK, ADPRS, ADRB2, AFAP1, AFAP1L1, AGO2, AHCYL2, AHSA1, AK1, AKAP12, AKAP8, AKR1A1, AKR1B1, ALAS1, ALDH1A3, ALDH2, ALKBH6, ALOX15B, AMIGO2, AMPD3, AMTN, ANGPTL4, ANKLE1, ANKS1A, ANTXR2, ANXA1, ANXA11, ANXA2, ANXA3, ANXA6, ANXA9, AP3D1, APEH, APOL2, ARAP3, ARF4, ARFIP2, ARFRP1, ARG2, ARHGAP17, ARHGAP22, ARHGAP25, ARHGAP40, ARHGAP45, ARHGEF2, ARHGEF28, ARHGEF5, ARID3A, ARL16, ARMC9, ARNT, ARRDC1, ARRDC2, ARSJ, ASB1, ASB2, ASB6, ASCC2, ASL, ASMTL, ASS1, ATAD3A, ATF4, ATG16L2, ATG4B, ATOSB, ATP11A, ATP12A, ATP13A2, ATP1B1, ATP5F1A, ATP5F1B, ATP5MC2, ATP5PD, B4GALT1, B4GALT2, BAG6, BCAR3, BCL3, BCL7B, BDH1, BHLHE40, BID, BIK, BIRC3, BMAL2, BMP2, BOK, BOP1, BPGM, BPIFA1, BST2, BTG1, BTG3, BTN2A2, BYSL, C1QTNF1, C1R, C1S, C3, CAD, CAMK1D, CANT1, CAPG, CAPN12, CARHSP1, CBLC, CBY1, CCDC24, CCDC86, CCL20, CCL28, CCN1, CCNDBP1, CCNJ, CCNJL, CCT5, CCT7, CD2BP2, CD40, CD55, CD74, CD82, CD83, CD99, CDA, CDC25B, CDC34, CDC37, CDC42EP2, CDCP1, CDH11, CDH3, CDK11B, CDK16, CDK18, CDK5R1, CDK5RAP1, CDK9, CEACAM19, CEBPB, CFB, CHCHD4, CHCHD5, CHMP2A, CHMP4B, CHST2, CIAO2B, CIB1, CIMAP1B, CISD1, CKMT1B, CLCF1, CLDN1, CLIC1, CLK3, CLPB, CLPTM1L, CLTB, CMPK1, CMTM3, CNGB1, COA4, COASY, COL12A1, COL27A1, COL6A2, COL8A1, COL9A2, COPG1, CORO1A, CORO2A, COTL1, COX17, COX4I1, CPNE7, CPPED1, CRCP, CRY1, CRYBG2, CSF1, CSF2, CSF3, CSGALNACT1, CSNK1E, CSRNP1, CSRP1, CSTA, CTNNBL1, CTNS, CTPS1, CTSC, CTSS, CTU2, CWH43, CXCL1, CXCL10, CXCL16, CXCL2, CXCL6, CYB561D2, CYB5D1, CYB5R2, CYC1, CYLD, CYP27B1, CYTH1, CYTH2, DAP3, DAPK3, DAPP1, DAXX, DAZAP1, DBNDD1, DCBLD1, DDR1, DDX23, DDX24, DDX27, DDX28, DDX56, DEDD2, DENND3, DESI1, DFFB, DHCR7, DHDDS, DHPS, DHRS1, DHX30, DHX37, DHX58, DIS3L2, DLG4, DLGAP4, DMAC2, DNAAF19, DNAH5, DNAJA3, DNAJB12, DNAJB5, DNAJC11, DOCK6, DOK4, DPP3, DPP9, DRAM1, DRC4, DRG2, DTX3L, DUOX2, DUOXA2, DUSP1, DUSP16, DUSP4, DUSP5, DUSP7, DUSP8, DYNC1I2, E2F4, EBNA1BP2, EBP, ECM1, EDN1, EEF1A1, EEFSEC, EFNA1, EFNB1, EHD1, EHD4, EIF2AK2, EIF2B4, EIF3B, EIF3G, EIF3I, EIF4ENIF1, EIF4G1, EIF5A2, EIPR1, ELK3, ELOA, ELOF1, ELOVL1, EML2, ENKD1, ENO1, ENO2, ENO3, ENOX2, ENTPD3, EPB41L3, EPHA2, EPHB4, EPN1, EPS8L1, EPSTI1, EREG, ERN1, ERRFI1, ETS1, ETV3, ETV4, EVA1C, EVC2, EXOSC1, F3, FA2H, FABP6, FADS3, FAHD2A, FAM117A, FAM167A, FAM219A, FAM50A, FANCA, FARP2, FARSA, FBXL12, FDFT1, FDPS, FERMT1, FEZ1, FHDC1, FHL3, FIBP, FKBP11, FKBP4, FLAD1, FLII, FLNB, FN1, FNDC3B, FOSB, FOSL1, FOXA1, FOXK2, FOXRED1, FST, FSTL3, FTSJ1, FUOM, FUT2, FXR2, FXYD5, FYN, FZD8, G0S2, G6PC3, GAB2, GABRP, GALE, GALNT14, GALNT18, GBP1, GBP5, GCH1, GCN1, GDA, GDI1, GEMIN7, GFUS, GGA1, GIT2, GJB2, GJB3, GJB4, GK, GLA, GLRX, GMPPA, GMPPB, GNA12, GNA15, GNL2, GOLGA3, GOLGA7B, GOT2, GPAT4, GPKOW, GPN2, GPR108, GPR141, GPR153, GPR161, GPR176, GRAMD1A, GRAMD1B, GRB10, GRB14, GRHL1, GRK5, GRPEL1, GRPEL2, GSDMC, GSTT2, GTF2E2, GTF3C5, GTPBP1, GTPBP2, GYS1, HAGH, HARS1, HAS3, HBEGF, HCLS1, HDAC3, HDAC4, HDAC7, HDAC9, HDDC2, HDGF, HECTD3, HELZ2, HEPHL1, HERC6, HHIPL1, HIVEP1, HIVEP2, HK2, HM13, HMGB3, HMGCS1, HMGXB3, HMOX2, HNRNPAB, HPCAL1, HSD11B1, HSD17B2, HSH2D, HSP90AB1, HTRA2, HYAL1, HYAL3, HYI, HYOU1, ICAM1, ID1, IDH3B, IDI1, IER3, IFI35, IFI44, IFIH1, IFITM1, IFITM2, IFITM3, IFNAR2, IFNGR1, IFNGR2, IFRD2, IGFBP3, IGFBP4, IGHMBP2, IGSF8, IKBKE, IKBKG, IL1B, IL1RN, IL23A, IL33, IL36G, IL36RN, IL6, IL7R, IMPDH1, ING5, INHBA, INO80C, INPP5E, IPO4, IRAK2, IRAK3, IRF1, IRF7, IRF9, IRGQ, ISCA1, ISG15, ISG20, ISG20L2, ITGA5, ITGB2, ITGB3, ITPR3, IWS1, IZUMO4, JMJD6, KATNB1, KCNG1, KCNJ15, KCNJ2, KCTD11, KCTD13, KCTD5, KIF21B, KIF3C, KIFC3, KIRREL1, KLC2, KLHL18, KLHL25, KLK10, KLK11, KLK12, KMO, KNSTRN, KPNA2, KPTN, KRT16, KRT17, KRT18, KRT23, KRT24, KRT75, KRT80, L1CAM, LAMA3, LAMB3, LAMC2, LAMP3, LAMTOR2, LAP3, LARP6, LAS1L, LCMT1, LDLR, LENG1, LETM1, LGALS3BP, LGALS9, LGALSL, LIF, LIG3, LIPE, LIPG, LIPH, LOX, LPCAT4, LPXN, LRCH3, LRG1, LRP8, LRRC59, LRRC61, LSS, LTB, LTBP2, LUC7L, LYN, LYPD3, LZTR1, MAFF, MAFK, MAGIX, MANBAL, MAOA, MAP1B, MAP2K1, MAP2K2, MAP2K3, MAP3K8, MAP3K9, MAP7D1, MAPK12, MAPK3, MARCKSL1, MARCO, MARK3, MAST2, MAST4, MDH2, MEA1, MED24, METTL22, MEX3A, MFSD2A, MGAT4B, MGLL, MICAL2, MICB, MIF4GD, MIGA2, MKNK1, MLKL, MLLT11, MLST8, MLX, MMP1, MMP10, MMP13, MNMIP1, MOB3A, MOCOS, MPRIP, MPST, MPV17L2, MRGPRX3, MRM3, MRPL12, MRPL14, MRPL17, MRPL18, MRPL32, MRPL46, MRPL54, MRPS17, MRPS2, MRPS21, MRPS25, MRPS7, MRRF, MSLN, MSN, MST1R, MTAP, MTHFD1, MTHFD1L, MTHFD2, MTHFD2L, MTSS1, MVB12A, MYC, MYD88, MYH14, MYO10, MYO1B, MYO1C, MYO9B, MYPN, N4BP1, N4BP3, NAA10, NAGK, NAMPT, NARS2, NAT9, NAXD, NCCRP1, NCF2, NCOA7, NCS1, NDRG2, NDRG4, NDUFB8, NDUFS2, NECAP2, NECTIN2, NEDD9, NEK4, NEURL1B, NEURL4, NFKB1, NFKB2, NFKBIA, NFKBIE, NFKBIZ, NFYC, NHP2, NIBAN2, NINJ1, NIP7, NIPAL4, NIPSNAP1, NKX3-1, NMB, NMNAT1, NOCT, NOD2, NOP14, NOP16, NOP2, NOP56, NPHP4, NPLOC4, NRCAM, NRIP3, NSFL1C, NTMT1, NUAK1, NUAK2, NUDC, NUDT19, NUP93, OAF, OAS2, OAS3, OGDH, OLFML3, OSBP2, OSBPL2, OSMR, OTUB2, P2RY2, P2RY6, PA2G4, PACC1, PADI1, PADI2, PAF1, PANK4, PARP12, PARP14, PARP9, PAX8, PCSK9, PCYT1B, PDCD11, PDCD1LG2, PDE7A, PDE8A, PDGFB, PDIA5, PDPN, PDZK1IP1, PEAR1, PEDS1, PELO, PES1, PFDN2, PFDN6, PFKFB3, PFKFB4, PFN1, PGBD5, PGF, PGLYRP4, PGM3, PHF1, PID1, PIK3CD, PIM3, PIN4, PINX1, PIP4K2C, PISD, PKM, PLA2G4C, PLAT, PLAU, PLAUR, PLD2, PLEK2, PLEKHF1, PLEKHG3, PLEKHO2, PLK3, PLSCR1, PLTP, PMEPA1, PML, PMPCA, PNKD, PNP, PNRC2, PODXL, POLB, POLG, POLR3E, POLR3G, POMGNT1, POMT2, PORCN, POU2F2, PPFIA4, PPIB, PPIF, PPM1F, PPM1G, PPP1R10, PPP1R11, PPP1R14B, PPP1R15A, PPP1R18, PPP1R3B, PPP2R1A, PPP2R5B, PPP4R1, PPP5C, PQBP1, PRAF2, PRDM1, PREB, PRELID1, PRELID2, PRKAR1B, PRMT1, PROCR, PRR3, PRSS27, PRSS3, PSENEN, PSMA5, PSMB5, PSMB8, PSMB9, PSMC3, PSMC4, PSMD14, PSMD2, PSMD3, PSMD8, PSMD9, PSME1, PSME2, PSMF1, PSMG4, PSTPIP2, PTAFR, PTGES, PTGES2, PTGS2, PTHLH, PTMA, PTPRN2, PTRH2, PUF60, PWP2, PXDN, PYCR1, QSOX1, QTRT2, R3HDM4, RAB11FIP1, RAB24, RABGGTA, RAC1, RAD54L2, RAET1L, RAN, RANGAP1, RAPGEF3, RASA3, RASIP1, RBFA, RBM19, RBMS2, RBMX2, RBX1, RCN3, RELB, RELL2, RELT, REPIN1, RFTN1, RHBDL2, RHCG, RHOBTB2, RHOC, RHOF, RHOG, RHOV, RIGI, RIPK3, RIPOR1, RND1, RNF122, RNF123, RNF168, RNF207, RNF25, ROBO1, RP9, RPL22, RPL35, RPP38, RPS11, RPS6KA1, RPSA, RRBP1, RRP1, RRP12, RRP9, RRS1, RUSC2, RUVBL2, RWDD2A, RYR1, S100A6, S100A8, S100A9, SACK1A, SACK1G, SAMD4A, SAMD9L, SAMHD1, SAP30BP, SAT1, SBNO2, SCEL, SCRN2, SDC4, SDHB, SEC13, SEMA4B, SEMA6A, SEMA7A, SERHL2, SERPINB6, SERPINB8, SERPING1, SGPP2, SH2D2A, SH3BGRL3, SH3GLB2, SH3KBP1, SH3PXD2B, SH3RF2, SH3TC2, SH3YL1, SHB, SHC1, SHMT2, SIPA1, SIPA1L1, SIRAL1, SLAMF9, SLC11A2, SLC12A4, SLC13A5, SLC16A13, SLC17A9, SLC25A19, SLC25A23, SLC25A28, SLC25A37, SLC27A4, SLC28A3, SLC29A2, SLC2A6, SLC35A2, SLC37A1, SLC39A4, SLC39A8, SLC43A3, SLC44A4, SLC4A11, SLC6A14, SLC6A9, SLC7A1, SLC8B1, SLC9A7, SLC9A8, SLFN5, SLIRP, SLPI, SLX9, SMAD3, SMAD7, SMARCA4, SMG9, SMIM12, SMOX, SNAPC4, SNF8, SNRNP70, SNRPA1, SNRPD1, SNRPD3, SNX8, SOCS3, SOD2, SP100, SPAG7, SPDEF, SPINT1, SPMIP8, SPRED3, SPRR1A, SPRY4, SQLE, SQOR, SQSTM1, SRC, SRI, SRM, SRPRA, SRSF7, SRSF9, ST3GAL4, ST3GAL5, STAP2, STARD13, STARD5, STAT1, STAT2, STAT5A, STC1, STC2, STIP1, STK10, STK25, STK40, STOML1, STRA6, STX1A, SULT2B1, SYDE1, SYMPK, TAF5, TAGLN, TAGLN2, TAP1, TAP2, TATDN2, TBC1D10B, TBCA, TCF20, TECPR1, TENM2, TESMIN, TFE3, TFPI2, TFPT, TGFA, TGFBR2, TGIF2, TGM1, TGM2, THBS1, THOC5, THOP1, THSD1, TICAM1, TICRR, TIMM22, TINF2, TLCD1, TLCD3A, TM9SF1, TMEM106A, TMEM120B, TMEM147, TMEM150A, TMEM164, TMEM171, TMEM39B, TMEM51, TMEM63A, TNC, TNF, TNFAIP1, TNFAIP2, TNFAIP3, TNFRSF10B, TNFSF14, TNFSF15, TNIP1, TNIP2, TNNT1, TOMM40, TOMM40L, TOR1B, TP53RK, TPCN1, TPST1, TRAF2, TRAF3, TRAF4, TRAP1, TRIB1, TRIB2, TRIB3, TRIM11, TRIM14, TRIM16, TRIM21, TRIM25, TRIM27, TRIM47, TRIM65, TRIM8, TRIML2, TRIO, TRIP4, TRMT1, TRMU, TRPV3, TSEN54, TSFM, TTC9, TTF2, TTLL4, TUBA1B, TUBA1C, TUBA4A, TUBB2A, TUBB3, TUBB4B, TUBB6, TUBG1, TUFM, TUFT1, UAP1, UBA1, UBA7, UBC, UBD, UBE2L6, UBE2M, UBE2T, UCK2, UFC1, UFD1, UIMC1, UNKL, UPK1B, UPK2, UPK3B, UPP1, URB2, URGCP, USB1, USP35, USP5, USP54, VARS1, VAV1, VDR, VEGFA, VEGFC, VNN1, VPS18, VPS28, WASF1, WDR1, WDR4, WDR46, WDR55, WDR62, WDR74, WNT7A, WRAP53, WTAP, WWC1, XBP1, XDH, XPO5, XRCC1, YBX1, YKT6, YRDC, YWHAG, YWHAH, ZC3H12A, ZC3H12C, ZC3H7B, ZFHX2, ZFP37, ZFP57, ZFYVE27, ZMIZ2, ZNFX1, ZP3, ZSWIM4, ZSWIM8

Column: mmc2.xlsx-BLANCO-MELO_SARS-COV-2_PATIENTS-Unnamed_1
Genes (776): ABCC3, ABHD16A, ACE2, ACOD1, ACOT6, ACSL1, ACTB, ACVR1C, ADAMDEC1, ADCY7, ADGRE1, ADGRG3, ADRA2A, AIM2, AKR1B10, AKR1C2, ALDH3A1, ALOX5AP, ALPK1, ALPL, AMN, ANKRD22, ANKS4B, ANP32A, ANXA3, AP1S2, APBB1IP, API5, APLP2, APOBR, APOO, AQP9, ARHGAP15, ARHGAP23, ARHGAP9, ARHGDIB, ARL5B, ARPC2, ARPC5, ARRB2, ARSB, ARSL, ATP5MF, ATP5MK, ATP6V0C, ATP6V1C1, ATP7B, AZI2, B2M, B3GNT5, BASP1, BBOF1, BCL11A, BCL2A1, BCL2L14, BCL3, BCL6, BEST1, BIN2, BLOC1S1, BPI, BPIFB2, BRWD3, BST1, BTNL3, C1QB, C1QC, C1S, C6, C8A, CA1, CACNA1A, CACNA1E, CACNG6, CADM4, CADPS, CALHM6, CALR, CAMP, CAP1, CAPZA1, CAPZB, CASP1, CASP4, CBX4, CCDC138, CCDC148, CCDC38, CCDC60, CCDC71L, CCL11, CCL19, CCL2, CCL3, CCL4, CCL7, CCNB1, CCNK, CCPG1, CCR1, CCRL2, CD164, CD37, CD38, CD4, CD47, CD48, CD53, CD55, CD68, CD69, CD74, CDA, CDADC1, CDC42, CDCA7, CDH17, CDH2, CDHR5, CDK4, CDKN2A, CEACAM1, CEACAM3, CEACAM6, CEP19, CERS6, CETN1, CFAP263, CFAP52, CFB, CFL1, CFLAR, CFP, CHCHD7, CHI3L1, CHIT1, CHMP5, CHRAC1, CIRSR, CISD2, CKLF, CLDN2, CLDND1, CLEC12A, CLEC12B, CLEC1A, CLEC4A, CLEC4D, CLEC4E, CLEC5A, CLEC7A, CLPS, CMC2, CMPK2, CNGB1, CNTN2, CNTN5, COL1A1, COL4A1, COL5A1, COL9A2, COQ2, CPA5, CPD, CPLX2, CPNE8, CRYAB, CSF2RB, CSF3R, CST7, CSTA, CSTB, CTBS, CTDNEP1, CTF1, CTSC, CTSE, CTSS, CTSW, CXCL10, CXCL11, CXCL16, CXCL17, CXCL6, CXCR2, CYBB, CYP19A1, CYP24A1, CYP2S1, CYP7B1, CYRIA, CYSLTR1, CYSTM1, CYTIP, DAPP1, DAZAP2, DBNDD1, DCAF10, DCUN1D3, DDX60, DGUOK, DHRS9, DMKN, DNAAF1, DNAAF3, DNAH7, DNAI4, DNASE1, DOK3, DRC11, DRC7, DRD2, DTX3L, DYNLRB1, DYNLT1, DYSF, EFCAB10, EFHD2, EIF1B, EIF2AK1, EIF2AK2, ELF1, EMB, EMP3, ENKUR, EPHA7, EPN1, EPSTI1, ERI1, ETV6, EVI2A, EVI2B, EYA1, F5, F8A1, FABP6, FAM133B, FAM216B, FAM222B, FAM8A1, FAR2, FBN2, FBXL5, FBXO39, FCAR, FCER1G, FCER2, FCGR1A, FCGR2A, FCGR3A, FCN1, FCRLA, FEM1C, FFAR2, FGD4, FGG, FGL2, FGR, FHL3, FIZ1, FKBP1A, FLG, FLOT1, FMR1, FPR1, FPR2, FREM2, FTH1, FTO, FYB1, G6PD, GABARAP, GABRA5, GABRB3, GAPT, GBP1, GBP4, GBP5, GCA, GCH1, GCNT3, GIMAP4, GINS4, GK, GLDN, GLRX, GMFG, GMPR, GNAS, GNG2, GNG5, GPATCH2, GPR141, GPR65, GPR84, GPSM3, GPX2, GRIP1, GSK3A, GTF2B, GTPBP1, GTPBP2, GTSF1, GUF1, H2AC20, H2BC12, H2BC21, H3-3B, HAMP, HAPLN3, HBA1, HBB, HBG1, HCK, HCLS1, HCST, HECTD3, HELLS, HELZ2, HERC6, HES7, HESX1, HGD, HMX1, HNRNPUL1, HP, HPGDS, HS3ST3A1, HSD17B13, HSH2D, HSPB6, IDO1, IER5L, IFI30, IFI44, IFI44L, IFIH1, IFIT1, IFIT2, IFIT3, IFITM1, IFITM2, IFITM3, IGF2BP3, IGFBP1, IGSF6, IL12B, IL17C, IL18BP, IL18RAP, IL1A, IL1B, IL1R2, IL1RN, IL21R, IL27, IL2RG, IQCK, IQGAP1, IRAK3, IRF2, IRF5, IRF7, IRF9, ISG15, IVNS1ABP, JAK3, JUND, KCNE1, KCNH7, KCNJ2, KDELR3, KHSRP, KIFC2, KLHDC7B, KLHL33, KLK10, KPNB1, KPRP, KRT23, KRT72, KRT81, LAMP3, LBP, LCN2, LCP1, LCP2, LGALS3BP, LGALS9, LILRA5, LILRB3, LIPA, LITAF, LMNB1, LMO1, LMO2, LPAR6, LPXN, LRFN1, LRFN3, LRRC25, LRRK2, LSM1, LSM3, LST1, LTF, LY6E, LY6G5C, LY75, LY86, LY96, LYN, LYPD1, LYRM1, MAP2K6, MAP3K13, MARCKS, MBD2, MBTPS2, MCCC2, MCTP2, MCTS1, MDH1B, MDK, METTL9, MIA3, MICB, MIER1, MILR1, MLF2, MLKL, MMP25, MMP8, MND1, MNDA, MNS1, MPEG1, MROH2B, MROH8, MS4A3, MS4A7, MSMO1, MUC5B, MX1, MX2, MXD1, MYADM, MYD88, MYL1, MYL12A, NAB1, NADK, NAGK, NAMPT, NAPA, NBN, NCF2, NCF4, NCOA7, NCSTN, NEMP2, NEXN, NFIL3, NFIX, NFKBID, NIBAN1, NLN, NME1, NMI, NOP10, NOXRED1, NPL, NQO1, NTNG2, OAS2, OAS3, OASL, ODAD1, ODAD3, OLA1, OLIG1, OLR1, OTX1, P2RY13, P2RY14, PADI2, PADI4, PAK1, PAK2, PAPPA, PAQR9, PARP11, PARP8, PARP9, PARVG, PATL1, PAX3, PCBD1, PCGF5, PCSK9, PDE4B, PDGFRA, PDGFRL, PDSS1, PDZD11, PELI1, PFN1, PGLYRP1, PHACTR1, PHF12, PI4K2B, PIGR, PIK3AP1, PIM2, PKLR, PLA2G7, PLAC8, PLBD1, PLEK, PLP2, PML, PNLDC1, PNPT1, PNRC1, POGLUT1, POLR2K, POPDC3, POU2AF1, PPDPF, PPP1R11, PPP6C, PRAME, PRL, PROB1, PROK2, PRR13, PRSS16, PSEN1, PSENEN, PSMA4, PSMA6, PSMB9, PSMD11, PSME3, PSTPIP2, PTK2B, PTMS, PTPN6, PTPRC, PTPRZ1, PWWP3B, PYGL, R3HDM4, RAB11B, RAB23, RAB25, RAB2B, RAB33B, RAB8A, RAB8B, RABGAP1L, RABIF, RAC2, RBM11, RBP4, REPS2, RFX1, RGL1, RGS18, RGS4, RHBDD1, RHOA, RHOG, RHOH, RIGI, RIPOR2, RNASE2, RNF149, RNF167, RNF19B, RNF213, RP2, RPAP2, RPH3A, RPS6KC1, RSAD2, RTN3, RTP4, RUMY1, S100A11, S100A8, S100A9, S1PR5, SAMD9L, SAMSN1, SAT1, SCGB1A1, SCGB2A1, SCLT1, SCP2D1, SDHAF3, SEC14L4, SEC22B, SELL, SEMA3A, SEMA4A, SERF2, SERP1, SERPINA1, SERPINB9, SERPINE2, SEZ6L2, SF3A2, SF3B4, SFT2D1, SFTPA1, SFTPB, SGPP2, SH3BGRL3, SHKBP1, SIAH2, SIGLEC1, SIGLEC5, SIRPA, SIX1, SLAMF7, SLC18B1, SLC25A21, SLC25A28, SLC26A4, SLC26A8, SLC30A4, SLC34A2, SLC35F1, SLC35F3, SLC39A8, SLC5A7, SLC71A1, SLC8A1, SLC9A8, SLC9B2, SLPI, SMAP2, SMC1B, SNRNP27, SNTN, SNX10, SNX20, SOCS1, SOD2, SP110, SP140, SPAG6, SPATA13, SPATA16, SPATA18, SPI1, SPRR1B, SPRYD4, SPTLC2, SRBD1, SRGN, SRR, SRRM3, SSTR5, ST6GAL2, STAP1, STARD5, STAT1, STAT2, STAT4, STEAP1, STEAP4, STING1, STK17B, STK24, STRN4, STX11, SULT1B1, SUPT4H1, SUSD3, SYAP1, SYN1, SYNGAP1, TAGAP, TAOK3, TBC1D10B, TCF23, TDRD1, TDRD7, TERF2, TET2, TFEC, THSD7B, TIFA, TIMM23, TLE4, TLR1, TLR4, TLR7, TLR8, TM4SF20, TMEM126B, TMEM154, TMEM171, TMEM176B, TMEM252, TMEM50A, TMEM52B, TMEM60, TMEM71, TMEM97, TMT1B, TNF, TNFAIP6, TNFSF10, TNFSF13B, TNFSF14, TNFSF8, TNIP3, TOMM20L, TOP2A, TOR1B, TOR4A, TP53, TPM4, TPP1, TPSAB1, TPSB2, TRAPPC1, TREM1, TREML4, TRIM21, TRIM5, TRMT10A, TROAP, TRPA1, TRPM8, TSLIG1, TWIST2, TXNDC12, TYROBP, U2AF2, UBE2L6, UCP2, UNC93B1, UPK2, USB1, USP15, USP25, VASP, VAX1, VHL, VKORC1L1, VSIG10L, VSX1, VTI1A, VWA7, WAS, WDR89, WFDC2, WIPF1, WNT7B, XAF1, XRN1, YIPF1, YPEL3, YWHAE, YWHAZ, ZBED3, ZBP1, ZC3H12A, ZC3HAV1, ZDHHC19, ZMYND12, ZPLD1

Column: mmc2.xlsx-YONG-XIONG_SARS-COV-2_PBMC_UP-Unnamed_1
Genes (1171): ABCD1, ACCS, ACER3, ACO2, ACP2, ACP5, ACSL3, ACTB, ACVR1B, ACVRL1, ADAM15, ADAM9, ADAMTS2, ADAP2, ADIPOR1, ADORA3, ADPRH, AFAP1L2, AFMID, AGFG1, AGPAT2, AGRN, AGTRAP, AIF1, AIMP2, AK2, AK4, AKIP1, ALAD, ALAS1, ALCAM, ALDH1A1, ALDH1L2, ALDH2, ALDH3B1, ALDH4A1, ALDH9A1, ALDOA, ALG14, ALOX15B, ALOX5, AMFR, AMOTL1, AMPH, ANG, ANK1, ANKLE1, ANKRD22, ANKRD34B, ANKRD50, ANO10, ANO5, ANXA2, ANXA4, ANXA5, AOAH, AP1B1, AP2M1, AP2S1, APCDD1, APLP2, APP, AREG, ARHGAP18, ARHGAP23, ARHGAP24, ARHGAP29, ARHGAP31, ARHGEF10L, ARHGEF11, ARHGEF12, ARL11, ARL4A, ARPC1B, ARSB, ASAH1, ASGR1, ASGR2, ASPH, ASPM, ATP10D, ATP11A, ATP6AP1, ATP6V0A1, ATP6V0D1, ATP6V1B2, ATP6V1F, ATP7B, AURKA, AURKB, BACE1, BACH1, BAHCC1, BAK1, BAMBI, BATF2, BCAT1, BCKDHA, BCKDK, BEND7, BHLHA15, BIRC5, BLVRA, BLVRB, BMAL2, BMF, BMP2K, BRCA1, BRCA2, BRK1, BSG, BST1, BST2, BTK, BUB1, BUB1B, BZW2, C1QA, C1QB, C1QC, C3AR1, C5, CALCRL, CAMK1, CAPG, CAPN3, CAPNS1, CARD6, CARD9, CASP1, CAT, CATSPER1, CBLN3, CBR1, CCDC149, CCDC88A, CCNA2, CCNB1, CCNB2, CCR1, CCR2, CCR5, CCRL2, CCT5, CCT8, CD109, CD14, CD151, CD163, CD163L1, CD180, CD300LB, CD302, CD33, CD36, CD38, CD63, CD86, CD93, CDC20, CDC25A, CDC42BPA, CDC42BPB, CDC42EP1, CDC42EP3, CDC42EP4, CDC45, CDC6, CDCA2, CDCA3, CDCA7, CDCA8, CDK1, CDK5, CDKN2B, CDKN3, CDT1, CEBPA, CEBPD, CENPF, CENPM, CENPU, CENPW, CEP55, CERS6, CFP, CHID1, CHKA, CHP1, CHRNA2, CHRNA7, CHST13, CHTF8, CISH, CIT, CKAP4, CKS2, CLCN4, CLCN5, CLDN7, CLEC12A, CLEC12B, CLEC1B, CLEC4A, CLEC4D, CLEC5A, CLHC1, CLIC1, CLIC4, CLIP2, CLPB, CLSPN, CLTA, CMAS, CMPK2, CMTM4, CNTLN, COA3, COL24A1, COL6A3, COL8A2, COLGALT1, COMMD9, COPA, COPB2, COPS3, COQ2, COQ5, CORO1C, CORO2B, COX5A, COX7B, COX8A, CPEB3, CPEB4, CPED1, CPM, CPNE2, CPNE8, CPSF3, CPVL, CRAT, CREG1, CRISPLD2, CRYBG3, CSF1R, CSF2RA, CSGALNACT2, CST3, CSTA, CSTB, CTIF, CTNNA1, CTNND1, CTSA, CTSB, CTSD, CTSH, CTSL, CTSS, CTSZ, CTTNBP2NL, CUEDC1, CUX1, CXCL10, CXCL9, CYB5R1, CYBB, CYBRD1, CYFIP1, CYP19A1, CYP1B1, DAAM2, DAB2, DACH1, DAP, DAPK1, DBI, DDIT4, DDO, DENND1A, DENND5B, DEPDC1B, DERA, DERL3, DGKG, DHCR24, DHRS4, DIAPH2, DLC1, DLEU7, DLGAP5, DNAH8, DNAJC13, DNAJC6, DNASE1L1, DNM1, DNMT3B, DOCK1, DOHH, DOK1, DPCD, DPYD, DPYSL2, DRAM1, DSE, DTL, DTNA, DTX4, DUSP3, DUSP7, DYRK3, DYSF, E2F1, E2F3, EAF1, EAF2, EBI3, ECHDC1, ECHDC3, EGFL7, EHD4, EIF2AK1, EIF4EBP1, EIF4G1, EIF6, ELL2, EMID1, EMILIN2, ENO1, EPB41L3, EPDR1, EPHB2, EPS8, EPSTI1, ERAL1, EREG, ERI2, ERLIN1, ERMAP, ESPL1, ETFA, ETS2, EVI5, EXO1, EXOSC4, EXT1, EZH2, F5, FABP5, FADS1, FAH, FAM151B, FAM20A, FAM20C, FAM89A, FAT2, FAXDC2, FBN2, FBP1, FBXO6, FBXO7, FCGR1A, FCGRT, FCN1, FES, FEZ2, FGD2, FGD4, FGD6, FGR, FH, FHDC1, FHL2, FIG4, FIS1, FKBP15, FKBP1B, FKBP5, FKBP9, FLT1, FLT3, FLVCR2, FMN1, FMO5, FN1, FNBP1L, FNIP2, FOXM1, FOXO4, FPR3, FRMD3, FRMD4A, FRMD4B, FRRS1, FSCN1, FSTL3, FUCA2, FURIN, FXYD6, FZD1, FZD2, FZD5, G6PC3, G6PD, GAA, GABRR2, GADD45A, GADD45B, GADD45G, GALK1, GALNT2, GANC, GAPDH, GAS2L3, GAS6, GAS7, GATA1, GBE1, GBGT1, GCAT, GCNT1, GDAP1, GEMIN7, GFRA2, GFUS, GGH, GINS1, GINS2, GLB1, GLDC, GLDN, GLRX, GM2A, GMPR, GNA15, GNB4, GNG5, GNPDA1, GNS, GORASP1, GPAT2, GPBAR1, GPD2, GPER1, GPNMB, GPR146, GPR34, GPR84, GPRC5D, GPT2, GPX1, GRB10, GRHPR, GRIK1, GRINA, GRN, GSR, GSTO1, GSTZ1, GTSE1, GYG1, H1-0, H1-10, H2AJ, H2BC17, HAAO, HADHA, HADHB, HAVCR2, HCCS, HDAC9, HDGF, HDLBP, HEBP1, HEXB, HFE, HGF, HJURP, HK1, HK2, HK3, HLX, HMBS, HMGB2, HMGB3, HMMR, HMOX1, HNMT, HP, HPCAL1, HPS1, HPSE, HSD17B10, HSD17B4, HSPA12B, HTRA1, HVCN1, HYAL2, ICA1, ICAM5, ID2, IDH1, IER5L, IFI35, IFI44, IFITM3, IFNGR1, IFNGR2, IGF2BP3, IGFBP2, IGFBP7, IL10, IL15, IL15RA, IL17RA, IL18, IL1R2, IMPA2, INSL6, INSR, IQSEC3, IRAK3, IRF5, IRF8, ITFG1, ITGA1, ITGA7, ITGAM, ITGB2, ITM2C, ITPKC, ITPRIPL2, ITSN1, JADE3, JAG1, JAK2, JDP2, JPH4, JUP, KBTBD11, KCNE1, KCNE3, KCNK13, KCNK5, KCNMA1, KCNMB1, KCNQ1, KCTD3, KEL, KIF11, KIF14, KIF15, KIF18B, KIF20A, KIF23, KIF24, KIF2C, KIF4A, KIFC1, KLHDC7B, KLHDC8B, KLHL14, KLHL8, KNSTRN, KPTN, KYNU, LACC1, LACTB, LAIR1, LAMA5, LAMB2, LAMC1, LAP3, LAPTM4B, LAT2, LDHD, LDLR, LDLRAD3, LGALS1, LGALS3, LGALS9, LHFPL2, LILRA5, LILRB4, LIPA, LMNB1, LMO2, LONRF3, LOXHD1, LOXL3, LPL, LRP1, LRP3, LRRC59, LRRC8D, LRRK1, LTA4H, LTBR, LY6E, LY86, M1AP, MACC1, MACROH2A1, MAFB, MAFG, MAML3, MAN2A2, MAN2B1, MAOA, MAP10, MAP2K1, MAP3K6, MAPK12, MAPK14, MAPK6, MARCO, MARVELD1, MATCAP1, MBOAT1, MCEMP1, MCM10, MCM2, MCM4, MCOLN1, MCTP1, ME1, MED20, MED8, MEF2A, MEF2C, MELK, MERTK, METTL9, MFGE8, MFSD1, MFSD2B, MGAT1, MGME1, MGST1, MGST2, MICAL2, MICU1, MILR1, MITF, MKI67, MLKL, MMP14, MMP17, MMP19, MOSPD1, MPDU1, MPEG1, MPND, MPV17L2, MRC1, MROH6, MRPL12, MRPL15, MRPL23, MRPL36, MRPL37, MRPL51, MS4A6A, MSH3, MSR1, MSRB2, MT2A, MTCH2, MTF1, MTHFD2, MX1, MYBL2, MYCT1, MYD88, MYO10, MYO1E, MYO7A, MYOF, MZB1, NACC2, NAGA, NAPA, NATD1, NCAPG, NCAPH, NCEH1, NCF2, NCR3LG1, NDUFA8, NDUFAF1, NDUFAF3, NDUFB5, NDUFS4, NDUFS7, NEK2, NEK3, NEK4, NEK6, NET1, NETO1, NETO2, NFE2, NFIA, NFIL3, NHSL1, NIPAL2, NIPSNAP3A, NKIRAS2, NLN, NLRC4, NLRP12, NLRP3, NME1, NMNAT1, NOL3, NOP10, NPC2, NPL, NREP, NRG1, NRIP1, NRM, NRP2, NRROS, NT5DC2, NTSR1, NUBP1, NUCB1, NUDT1, NUDT16, NUDT6, NUF2, OAF, OAS2, OAS3, OASL, OCRL, OLAH, OLFML2A, OLIG1, OPLAH, OPN3, OPRL1, ORAI3, ORC1, ORMDL2, OSCAR, OSTC, OTOF, P2RX4, P2RX7, P2RY1, PADI2, PANX1, PAPSS1, PAQR4, PAX8, PCK2, PCMT1, PCSK9, PCTP, PCYT1B, PDE2A, PDGFC, PDIA5, PDK4, PDSS1, PER1, PFKFB3, PGA5, PGAM1, PGM2, PHC2, PICK1, PIM1, PINK1, PIP5K1B, PKHD1L1, PKM, PKMYT1, PKP4, PLA2G15, PLA2G4A, PLA2G7, PLBD1, PLCD3, PLD1, PLD3, PLEKHB2, PLEKHH3, PLEKHN1, PLIN2, PLIN3, PLK1, PLOD1, PLP2, PLSCR1, PLXDC2, PLXNB2, PNKD, PNP, POC1A, POLDIP2, POLQ, POMP, POU2AF1, PPARG, PPARGC1B, PPFIBP2, PPP1R26, PPP1R3D, PPP2R5B, PPT1, PRAM1, PRCP, PRDM1, PRDX1, PRDX2, PRDX3, PRDX4, PRDX5, PRDX6, PRELID1, PRR11, PRRG4, PRRT4, PSAP, PSD3, PSEN2, PSMA6, PSMB2, PSMB3, PSMB7, PSMD1, PSPH, PSTPIP2, PTGER2, PTGFRN, PTPRO, PTRHD1, PTTG1, PTTG1IP, PVR, PYCARD, PYCR1, QSOX1, RAB13, RAB20, RAB32, RAB34, RAB39A, RAB44, RAD23B, RAD51, RAD51AP1, RANBP10, RAPGEF5, RAPH1, RASGEF1B, RASSF2, RB1, RBBP8, RBMS2, RBP7, RBX1, RCAN1, RCBTB2, REEP4, RENBP, RGS16, RGS6, RHEB, RHOT1, RILP, RILPL2, RIN2, RIOK3, RMI1, RNASE1, RNASE2, RNASE6, RNF10, RNF135, RNF144B, RNF182, RNF217, ROGDI, RPE, RPH3A, RPS6KC1, RRAS, RRBP1, RRM2, RSAD2, RUFY1, RUFY4, RUMY1, RUSC2, RXFP2, RXRA, S100A10, S100A11, S100A6, S100A8, S100A9, S1PR3, SAMD4A, SAMSN1, SAP30, SAPCD2, SASH1, SCARB1, SCARB2, SCD, SCIMP, SCPEP1, SDC1, SDC2, SDC3, SDC4, SDCBP, SDHD, SDSL, SEC11A, SEC23B, SEC24D, SEMA4A, SEMA6B, SERF2, SERPINB10, SERPINB2, SERPINB8, SERPINE1, SERPING1, SESTD1, SETD7, SFXN5, SGMS1, SGMS2, SH2D4A, SH3BP4, SH3PXD2B, SH3RF1, SH3TC1, SHCBP1, SHMT1, SHROOM1, SIAE, SIAH2, SIGLEC15, SIL1, SIRPA, SIRPB2, SKA1, SLC11A1, SLC16A1, SLC16A5, SLC16A6, SLC16A8, SLC17A9, SLC1A3, SLC1A5, SLC22A15, SLC24A4, SLC27A1, SLC2A5, SLC2A6, SLC2A9, SLC30A1, SLC31A2, SLC35A5, SLC35D2, SLC36A1, SLC36A4, SLC37A2, SLC38A5, SLC38A7, SLC39A11, SLC43A1, SLC43A3, SLC46A2, SLC48A1, SLC6A12, SLC7A5, SLC7A7, SLCO4A1, SLITRK4, SMAD1, SMARCD3, SMCO4, SMIM24, SMIM3, SMOX, SMTN, SNAPIN, SNX2, SNX3, SNX32, SNX33, SNX8, SOCS6, SORBS1, SORT1, SOWAHC, SOWAHD, SPAG5, SPATS2, SPATS2L, SPECC1, SPHK1, SPINT1, SPOCK1, SPR, SPRY2, SPSB1, SPTB, SPTLC2, SPTSSA, SQLE, SRD5A1, SRGAP1, SRGAP2, ST14, ST6GALNAC3, ST6GALNAC4, STAB1, STAC3, STARD13, STARD8, STAT1, STEAP3, STIL, STK3, STS, STT3A, SULT1A1, SYK, SYN2, SYNGR2, TALDO1, TBC1D16, TBC1D2, TBC1D8, TBL2, TBXAS1, TCN2, TDRD6, TDRD9, TEC, TEX2, TFEC, TFRC, TGM2, THBS1, THOC7, TICRR, TIMM8B, TIMP1, TIMP2, TIMP4, TIPE2, TK1, TK2, TKT, TLN2, TLR2, TLR4, TLR5, TM9SF4, TMCC2, TMEM106A, TMEM11, TMEM144, TMEM14C, TMEM150B, TMEM158, TMEM170B, TMEM255B, TMEM38A, TMEM39A, TMEM45A, TMEM70, TMPRSS9, TMT1A, TMTC1, TMTC2, TNFRSF11A, TNFRSF12A, TNFRSF17, TNFSF10, TNFSF13, TNS3, TOP2A, TOR4A, TPCN2, TPI1, TPM4, TPST1, TPX2, TRIM7, TRIM71, TRIP13, TRIQK, TRMT6, TROAP, TRPM2, TRPS1, TSHR, TSPO, TSPO2, TTK, TTYH3, TUBB2A, TUBG1, TULP2, TWF2, TXNDC5, TYMP, TYMS, UACA, UAP1L1, UBAC1, UBAP1, UBE2C, UBE2E2, UBE2J1, UBE2L6, UBTD1, UBXN11, UNC13B, UNC5A, UNC93B1, UPP1, UQCR10, USP18, VAMP5, VCAN, VDAC1, VDR, VIM, VNN1, VPS25, VSIG10L, VSIG4, VTI1B, WARS1, WASF1, WDR41, WFDC1, WWC2, XAF1, XK, XPO7, XRCC2, XRCC4, XXYLT1, YPEL4, YWHAE, YWHAG, YWHAH, ZBTB16, ZBTB32, ZBTB43, ZBTB47, ZC3H12C, ZCCHC2, ZFAND5, ZFP57, ZNG1A, ZWINT
